Source: Rummagene, which extracts columns of genes from supplementary tables. Genes are given as human symbols even where the study used another organism, and not in the table's order.

Genes (43): TUBA3D ZWINT PTTG1 CDK1 PIK3R1 MYC TUBB4B MAD2L2 FOXM1 BIRC5 INCENP H1-10 TUBG2 SPC25 MYL9 AURKA KIF11 TUBA1C MAD2L1 NEK2 CDC25C SPC24 NCAPD2 TPX2 KPNA2 ANAPC13 CCNB1 TOP2A NCAPG CDC25B PLK1 CENPF TUBB BUB1 CCNB2 TUBA1A AKT1 CCNA2 KIF22 CENPA CDCA3 ESPL1 TUBA1B
Column: 12885_2016_2355_MOESM1_ESM.xlsx-Supplemental_Table_3-Unnamed_1

Genes (18): ACTB SPC25 CCNA2 AURKB TOP2A CDC20 TPX2 PKMYT1 CCNB2 PTTG1 KIF11 BUB1 CDC25C CENPF CDK1 FOXM1 CDCA3 GAPDH
Column: 12885_2016_2355_MOESM1_ESM.xlsx-Supplemental_Table_4-Supplemental_Table_4_Primers_utilized_for_RT-qPCR_validation_of_microarray_results

Genes (9): MYC CCN1 CDKN1A CEBPD TXN ERBB2 PGR FOXM1 SMARCE1
Column: 12885_2016_2355_MOESM4_ESM.xls-Supplmental_Table_5-IPA

Genes (16): CDC25C PKMYT1 KIF11 TOP2A CDK1 PTTG1 AURKB CENPF CCNB2 FOXM1 SPC25 CDCA3 TPX2 CDC20 BUB1 CCNA2
Column: 12885_2016_2355_MOESM4_ESM.xls-Supplemental_Table_6-Encode; 12885_2016_2355_MOESM4_ESM.xls-Supplemental_Table_10-Unnamed_0

Genes (11): TOP2A CENPF SPC25 AURKB CDK1 CDCA3 FOXM1 KIF11 CDC25C CCNB2 TPX2
Column: 12885_2016_2355_MOESM4_ESM.xls-Supplemental_Table_8-Unnamed_10

Genes (14): CENPF KIF11 PTTG1 CCNB2 CDK1 TOP2A SPC25 CDC20 CDCA3 CDC25C AURKB FOXM1 CCNA2 BUB1
Column: 12885_2016_2355_MOESM4_ESM.xls-Supplemental_Table_9-Unnamed_10

Paper: PMC4878043
